Paper: PMC6302404
Gene lists read by software from the paper's tables and supplementary files (Rummagene). Names were converted to human gene symbols, whatever the organism studied; row order is not kept.

Column: 12967_2018_1744_MOESM3_ESM.xls-2017-01-02-膀胱癌6节点_Training_皮尔森0-Unnamed_1
Caption: Co-expression network analysis was carried out in the entire TCGA dataset visualized by Cytoscape [**3**]  Additional file 3: Table S3. 2328 genes co-expressed with the 11 molecular markers in the PCG-lncRNA signature (Pearson correlation coefficient > 0.4, P < 0.05, Entire group, n = 153)
Genes (2312): A2ML1, ABCB10, ABCC11, ABCF1, ABHD12, ABHD14A, ABLIM1, ABT1, ACAA1, ACACA, ACAP1, ACBD3, ACOT1, ACP3, ACSL1, ACSL4, ACVR2B, ACYP2, ADAM17, ADAM22, ADAM9, ADAP1, ADAR, ADISSP, ADNP, ADNP2, ADORA1, ADORA3, ADPGK, ADRA1A, ADRM1, ADSL, AFF1, AFF4, AFG3L2, AFMID, AHCTF1, AHCY, AIP, AK1, AKAP1, AKAP11, AKAP13, AKAP8, AKAP8L, AKAP9, AKR1A1, AKR1B1, ALDH2, ALDH3B1, ALKBH6, ALKBH7, ALMS1, ALOX5, ALPK1, ALS2, AMBRA1, AMMECR1, AMMECR1L, AMOT, AMOTL1, AMZ2, ANAPC1, ANAPC11, ANKFN1, ANKFY1, ANKHD1, ANKRD1, ANKRD13C, ANKRD17, ANKRD26, ANKRD39, ANKRD50, ANKS1A, ANP32E, ANTXR1, AP1S1, AP2S1, AP4E1, APBB1, APC, APLP1, APOC1, APOC2, APPBP2, APRT, AQP9, AQR, AR, ARCN1, ARF1, ARF5, ARFGAP1, ARFGEF1, ARFGEF2, ARHGAP19, ARHGAP32, ARHGAP4, ARHGAP5, ARHGAP9, ARHGDIB, ARHGEF12, ARHGEF5, ARID1A, ARID1B, ARID2, ARID4B, ARIH1, ARL11, ARL16, ARL2, ARL6IP4, ARL6IP5, ARMCX3, ARNT, ARPC1A, ARPC1B, ARPC2, ARPC3, ARPC4, ARRB2, ARSD, ASAP1, ASCL1, ASGR1, ASGR2, ASH1L, ASL, ASNSD1, ASPDH, ASRGL1, ASXL1, ASXL2, ATAD2B, ATF2, ATF4, ATF6, ATF7, ATF7IP, ATOH8, ATOX1, ATP10D, ATP11B, ATP1B2, ATP1B3, ATP5F1C, ATP5F1D, ATP5F1E, ATP5IF1, ATP5MC1, ATP5MC2, ATP5ME, ATP5MF, ATP5MG, ATP5MJ, ATP5PD, ATP6V0B, ATP6V0C, ATP6V0D1, ATP6V1C2, ATP6V1E1, ATP6V1F, ATP8B2, ATP8B3, ATPAF2, ATRX, ATXN1L, ATXN2, ATXN7L2, AUP1, AURKAIP1, AXIN2, AZGP1, B3GALNT2, B3GALT1, B3GALT4, B3GAT3, B3GNT9, B4GALNT4, B4GALT1, B4GALT7, BACC1, BAD, BAK1, BANF1, BATF, BAX, BAZ1B, BAZ2A, BAZ2B, BBLN, BBX, BCAN, BCAS3, BCHE, BCL3, BCL7A, BCL7C, BCL9, BCLAF1, BCLAF3, BCOR, BCORL1, BCR, BDKRB1, BEX5, BICDL1, BID, BIRC3, BIRC6, BLOC1S1, BLTP1, BLTP2, BLTP3A, BMP2, BMP7, BMPR2, BMS1, BNIP1, BOLA2, BOLA3, BPTF, BRAF, BRAP, BRCC3, BRD10, BRD3OS, BRF1, BRI3, BRMS1, BRWD3, BSG, BTBD17, BTK, BUD23, BUD31, C10orf105, C11orf65, C12orf57, C14orf119, C15orf61, C18orf21, C19orf53, C1QA, C1QB, C1QBP, C1QC, C1R, C1RL, C1S, C1orf122, C1orf162, C1orf198, C1orf216, C1orf50, C1orf87, C20orf204, C2orf15, C3orf52, C3orf70, C5AR1, C6orf136, C8orf76, C9orf43, CA2, CACHD1, CACNA2D4, CAD, CADM2, CADM4, CALCRL, CALM2, CALU, CAMK2G, CAMK2N1, CAPN7, CAPN9, CAPNS1, CAPZB, CASC3, CASP4, CAST, CBL, CBLB, CBLN3, CBX5, CCAR1, CCDC107, CCDC110, CCDC121, CCDC150, CCDC159, CCDC18, CCDC24, CCDC71, CCDC85B, CCDC87, CCDC89, CCDC90B, CCDC92, CCDC93, CCL2, CCL20, CCL26, CCNH, CCNQ, CCNT1, CCNT2, CCR2, CCRL2, CCT6B, CD14, CD163, CD200, CD300A, CD300LF, CD320, CD33, CD4, CD40, CD53, CD55, CD59, CD63, CD7, CD70, CD81, CDC123, CDC25B, CDC42BPA, CDC5L, CDCP1, CDH10, CDH11, CDH4, CDK10, CDK12, CDK13, CDK14, CDK2AP2, CDK3, CDK5RAP1, CDK5RAP2, CDK6, CDKL5, CDKN2D, CDKN3, CDNF, CDR2, CDS1, CDYL, CDYL2, CEACAM4, CEBPA, CEBPB, CEBPZ, CELF1, CEND1, CENPF, CENPO, CEP350, CEP68, CES2, CFAP184, CFAP263, CFB, CFI, CFL1, CFLAR, CGRRF1, CHAC2, CHADL, CHCHD10, CHCHD5, CHCHD6, CHCHD7, CHD1, CHD2, CHD4, CHD6, CHD9, CHDH, CHEK2, CHIC1, CHID1, CHLSN, CHML, CHMP4A, CHMP6, CHSY1, CHTF18, CIAO2B, CINP, CIRBP, CKLF, CLCF1, CLCN3, CLCN5, CLDN23, CLDN5, CLDND1, CLEC11A, CLEC4A, CLIC1, CLINT1, CLOCK, CLPP, CLPX, CLTA, CLTB, CLUL1, CMC1, CMTM4, CMTM5, CMTM7, CNGA4, CNIH2, CNIH4, CNOT1, CNOT6L, CNPY2, CNPY3, CNTFR, COL5A2, COL8A2, COMMD1, COMMD10, COMMD4, COMMD5, COMMD7, COMMD9, COMT, COMTD1, COPA, COPB2, COPE, COPS6, COPS9, COQ6, COTL1, COX16, COX17, COX18, COX4I1, COX5A, COX5B, COX6A1, COX6B1, COX7A2, COX7A2L, COX7B, COX7C, COX8A, COXFA4, CPD, CPLANE1, CPSF1, CPSF3, CPSF7, CR1, CREB1, CREBBP, CRIP2, CRYAB, CRYBG3, CRYL1, CSAG1, CSDE1, CSF2RA, CSF2RB, CSF3, CSMD1, CSNK1G1, CSNK2A1, CSNK2B, CSPG5, CSTA, CSTF2, CTCF, CTNND1, CTSB, CTSC, CTSZ, CUL4A, CUL4B, CUL7, CWC22, CWC27, CXCL1, CXCL2, CXCL3, CXCL5, CXCL6, CXXC4, CYB561D2, CYB5D2, CYB5R4, CYBA, CYBC1, CYC1, CYP1B1, CYP8B1, CYRIB, CYTH4, DAB2, DAD1, DAG1, DBNDD2, DBNL, DBX2, DCAF1, DCAF15, DCAF17, DCBLD2, DCLRE1B, DCP1A, DCTPP1, DCUN1D3, DCXR, DDB1, DDI2, DDIT4, DDOST, DDT, DDX10, DDX18, DDX21, DDX27, DDX31, DDX3X, DDX42, DDX46, DDX6, DENND2D, DENND5B, DGCR6, DGCR6L, DGUOK, DHFR2, DHX29, DHX33, DHX57, DHX8, DHX9, DIDO1, DIPK1B, DISP3, DKC1, DKK3, DLC1, DLEC1, DLG5, DMAC2, DMXL1, DNAAF8, DNAH12, DNAH2, DNAH7, DNAI1, DNAI7, DNAJC10, DNAJC17, DNAJC2, DNLZ, DNMT3B, DNTTIP1, DNTTIP2, DOC2A, DOCK1, DOK3, DOT1L, DPM3, DPP7, DPP8, DPY19L3, DPY30, DPYD, DR1, DRAP1, DRC10, DRG1, DSC2, DSCAM, DSE, DST, DTYMK, DUSP15, DUSP23, DUSP4, DYNC1LI2, DYNC2H1, DYNLL1, DYNLRB1, DYNLRB2, DZIP3, EBI3, EBP, ECHDC2, ECPAS, ECSCR, EDA, EDEM2, EDEM3, EDF1, EFHD1, EFL1, EIF2B3, EIF2S3, EIF3A, EIF3I, EIF3K, EIF3L, EIF4A1, EIF4B, EIF4EBP1, EIF4G1, EIF4G3, EIF5A, EIF5AL1, EIF5B, EIF6, ELF3, ELK4, ELL2, ELOA, ELOB, ELOC, ELP1, EMB, EMG1, EML4, ENAH, ENHO, ENTPD7, ENTR1, EPB41L5, EPC1, EPC2, EPN2, EPRS1, ERC1, EREG, ERI1, ESF1, ETAA1, ETFB, ETFRF1, ETHE1, ETV1, ETV2, ETV3, ETV4, EVI2A, EXOC2, EXOC6B, EXOC8, EXOSC4, EXT1, F13A1, F3, FAF2, FAHD2A, FAIM2, FAM120B, FAM168B, FAM181B, FAM199X, FAM20A, FAM20B, FAM241B, FAM89B, FAT1, FAU, FBF1, FBL, FBXL15, FBXL6, FBXL7, FBXO15, FBXO2, FBXO21, FBXO28, FBXO30, FBXO32, FBXO44, FBXW11, FBXW2, FCAR, FCER1G, FCGR1A, FCGR2A, FCGR2B, FCGR3A, FCGRT, FCRL6, FDX2, FES, FEZ1, FGFBP3, FGFR3, FH, FIBP, FICD, FILIP1, FIS1, FKBP14, FKBP1A, FKBP3, FKTN, FLOT1, FLVCR1, FMR1, FN3K, FNBP4, FNDC3B, FNIP2, FOSL2, FOXJ2, FOXJ3, FOXN3, FOXO3, FOXO4, FPR2, FREM2, FRY, FTH1, FTL, FTO, FTSJ1, FTSJ3, FUBP3, FUCA1, FURIN, FXR1, FXYD1, FXYD5, GABARAP, GABRG1, GADD45GIP1, GAL3ST2, GALE, GALNT2, GAMT, GAN, GAS2L2, GATAD2B, GBGT1, GCAT, GCC1, GCC2, GCLM, GCNT1, GDI2, GEM, GEMIN5, GEMIN7, GET3, GFPT1, GFPT2, GFUS, GIGYF2, GIMAP2, GIPC1, GIPC2, GLIPR1, GLRB, GLRX, GLRX2, GLRX3, GMCL1, GMFG, GMPPA, GNA13, GNA15, GNB2, GNB5, GNG3, GNL2, GNPTG, GOLGA2, GOLGA4, GOLGB1, GON4L, GOSR1, GPATCH2, GPATCH8, GPHN, GPR107, GPR132, GPR183, GPR75, GPR84, GPRASP1, GPS2, GPX1, GPX4, GSPT1, GSS, GSTO1, GSTP1, GSTZ1, GTF3A, GTF3C1, GTF3C3, GTF3C4, GTPBP3, GUK1, GXYLT1, GXYLT2, H2AZ1, HAGH, HAPSTR1, HAS1, HAUS5, HAVCR2, HCFC1, HCK, HCLS1, HCST, HDAC11, HDLBP, HEATR1, HEATR5B, HEATR6, HECA, HECTD1, HELZ, HERC2, HEXA, HIGD1A, HIGD1B, HIGD2A, HIKESHI, HINT1, HIP1R, HIPK1, HIVEP1, HK3, HLA-DRA, HM13, HMBS, HMGCL, HNRNPH2, HNRNPH3, HNRNPR, HNRNPU, HNRNPUL2, HOOK2, HPGDS, HRAS, HSD17B10, HSPA4, HSPA9, HTATSF1, HTR7, HTRA2, HUWE1, HYAL2, IAH1, IARS1, IARS2, ICAM1, ICAM3, ICAM4, IDE, IER3, IER3IP1, IFI27L1, IFI27L2, IFNGR2, IFRD2, IFT20, IFT70A, IGDCC4, IGF2R, IGFBP2, IGFBP7, IGSF21, IK, IKZF2, IL10, IL10RA, IL15, IL15RA, IL17RD, IL18, IL18R1, IL1R1, IL1RAP, IL1RN, IL21R, IL2RA, IL4R, IL6, IL7R, ILF3, ILK, IMMP1L, IMP3, IMP4, INAVA, INCA1, ING5, INHBB, INO80, INO80D, INO80E, INPP4A, INPP5K, INSYN1, INSYN2A, INTS3, INTS4, IPO9, IQSEC1, IQSEC2, IREB2, IRF2BP2, ISCA2, ISG20L2, ISOC2, ITGAE, ITGAM, ITGB1BP1, ITGB2, ITM2B, ITPA, ITSN1, IWS1, JAG1, JAGN1, JAK1, JAK3, JMJD1C, JMY, JOSD2, JRKL, KAT2A, KATNIP, KBTBD7, KCNJ15, KCNK6, KCNN3, KCTD2, KCTD3, KDM2A, KDM3A, KDM3B, KDM4A, KDM5A, KDM5C, KGD4, KHDRBS1, KHNYN, KIAA0232, KIAA0319, KIAA1549, KIAA1671, KIDINS220, KIF13A, KIF6, KIZ, KLHDC10, KLHDC7B, KLHDC9, KLHL20, KPNA5, KPNA6, KPNB1, KRI1, KRT10, KRT222, KRT80, KSR2, KYNU, L3MBTL3, LAIR1, LAMC1, LAPTM5, LARP1, LASP1NB, LAT2, LATS1, LBR, LCA5, LCP1, LEO1, LGALS1, LGALS12, LGALS3, LHFPL1, LHFPL2, LHPP, LIAT1, LIF, LIFR, LILRA2, LILRA5, LILRB2, LILRB3, LIMCH1, LIN7B, LINGO1, LIPT2, LLGL1, LMAN1, LMAN2, LMBR1, LOX, LPIN1, LRBA, LRCH3, LRG1, LRIT3, LRP6, LRPPRC, LRRC15, LRRC23, LRRC25, LRRC58, LRTOMT, LSM1, LSM10, LSM4, LSM7, LST1, LTBP2, LTC4S, LUC7L, LUC7L2, LUM, LY6G5C, LY6H, LY6K, LY86, LYNX1, LYPLA2, LYRM4, LYSMD2, LYVE1, MAD2L2, MAFB, MAGIX, MAGOHB, MAML1, MAML2, MAN1A1, MAN1A2, MAN1B1, MAN2C1, MANF, MAP1LC3B, MAP2, MAP3K7, MAP3K8, MAP7D3, MAPK10, MAPK3, MAPKAPK2, MAPRE3, MARCKSL1, MARCO, MARF1, MBD5, MBLAC1, MBTD1, MBTPS2, MCM3AP, MCM8, MCRIP1, MCRIP2, MDC1, MDH1B, MDH2, MDK, MDN1, MDP1, ME3, MEA1, MECP2, MED1, MED11, MED12, MED13, MED13L, MED14, MED19, MED27, MED28, MED31, MED8, MEMO1, METRN, METRNL, METTL13, METTL14, METTL26, METTL3, MEX3C, MFHAS1, MFN2, MFSD1, MGA, MIA3, MIB1, MICOS13, MIF, MIGA1, MINDY2, MINDY3, MINK1, MISO1, MIX23, MLLT6, MLX, MMD2, MME, MMP7, MORC4, MORN3, MOSPD3, MPDU1, MPDZ, MPG, MPHOSPH10, MPI, MPL, MPPED2, MPV17, MRC1, MRE11, MRNIP, MRPL10, MRPL11, MRPL12, MRPL13, MRPL14, MRPL15, MRPL16, MRPL17, MRPL2, MRPL22, MRPL23, MRPL24, MRPL27, MRPL28, MRPL32, MRPL34, MRPL36, MRPL38, MRPL40, MRPL41, MRPL43, MRPL47, MRPL48, MRPL52, MRPL53, MRPL54, MRPL55, MRPL58, MRPS11, MRPS12, MRPS15, MRPS18A, MRPS18B, MRPS21, MRPS22, MRPS23, MRPS24, MRPS26, MRPS28, MRPS34, MRPS7, MRTO4, MS4A14, MS4A4A, MS4A6A, MSH5, MSH6, MSL2, MTA1, MTA3, MTCH2, MTDH, MTF1, MTFR1, MTIF2, MTLN, MTM1, MTMR1, MTOR, MTR, MTX3, MVP, MXRA8, MYADML2, MYCN, MYG1, MYH10, MYH15, MYL12B, MYL6, MYL9, MYLK3, MYO10, MYO19, MYO1G, MYO9A, N4BP2, NAA10, NAA15, NAA20, NADSYN1, NAMPT, NBAS, NBPF10, NBR1, NCAPD3, NCF4, NCOA1, NCOA2, NCOA3, NCOA4, NCOA6, NCOR1, NDFIP1, NDUFA11, NDUFA12, NDUFA13, NDUFA2, NDUFA3, NDUFA7, NDUFA8, NDUFA9, NDUFAB1, NDUFAF2, NDUFAF8, NDUFB1, NDUFB10, NDUFB11, NDUFB2, NDUFB4, NDUFB5, NDUFB7, NDUFB8, NDUFB9, NDUFC1, NDUFC2, NDUFS3, NDUFS5, NDUFS6, NDUFS7, NDUFS8, NDUFV2, NDUFV3, NEBL, NEDD1, NEDD8, NEK1, NEK4, NEK8, NENF, NEU1, NF1, NFAM1, NFAT5, NFATC3, NFIA, NFIX, NFKB1, NFKB2, NFKBIA, NFKBIE, NFKBIZ, NFRKB, NHP2, NHSL1, NHSL3, NICN1, NICOL1, NID1, NIPBL, NIPSNAP3A, NIT1, NIT2, NLGN3, NLRC4, NME1, NME2, NME3, NME4, NOD2, NOL10, NOL12, NOL8, NOL9, NOLC1, NOP10, NOP14, NOP16, NOP58, NOPCHAP1, NOTCH2, NOVA1, NPAT, NPC2, NPEPL1, NPM3, NR2C2, NRARP, NRL, NRP1, NSD1, NSD3, NSFL1C, NSMCE2, NSUN2, NT5C, NTAN1, NTHL1, NUBP1, NUBP2, NUCKS1, NUCLEOLIN, NUDT14, NUDT22, NUDT4, NUDT6, NUFIP2, NUP133, NUP153, NUP155, NUTF2, NVL, NXT1, OAZ1, OBSL1, OCRL, ODAD1, OGG1, OLIG1, OLIG2, OPHN1, ORMDL2, OSBP, OSCAR, OSCP1, OST4, OSTF1, OTUB1, OTUD7B, OVCA2, P4HA2, P4HTM, PABPN1, PAFAH1B1, PAK6, PAPOLG, PAPPA, PARD3, PARD3B, PARD6A, PARL, PARP1, PARP2, PATL1, PATZ1, PAXIP1, PAXX, PBRM1, PBX1, PCARE, PCBD1, PCF11, PCIF1, PCM1, PCTP, PDCD11, PDCD6, PDE3A, PDE6D, PDGFA, PDP2, PDPR, PDRG1, PDS5A, PDS5B, PDXDC1, PDZD11, PDZD8, PELI3, PEX11G, PEX16, PEX39, PFDN1, PFDN5, PFN1, PHACTR1, PHAX, PHB1, PHB2, PHC1, PHF13, PHF20, PHF20L1, PHF3, PHF5A, PHF6, PHF8, PHPT1, PI3, PIAS1, PIGH, PIGU, PIGV, PIGY, PIK3C3, PIK3CA, PIK3R1, PIK3R4, PIKFYVE, PIM1, PIN1, PLAAT4, PLAUR, PLB1, PLEKHA6, PLEKHB1, PLEKHG1, PLEKHJ1, PLEKHM3, PLK3, PLLP, PLTP, PLXNC1, PMM2, PMPCA, PNKD, PNN, PNP, PODXL2, POGK, POLA1, POLB, POLD4, POLE4, POLR1A, POLR1B, POLR1F, POLR2F, POLR2G, POLR2H, POLR2J, POLR2L, POLR3K, POMC, POMGNT1, POMP, POMT2, POP5, POP7, PPA1, PPARA, PPAT, PPCDC, PPDPF, PPIA, PPIB, PPIE, PPIG, PPM1B, PPM1L, PPP1CA, PPP1R10, PPP1R14A, PPP1R14B, PPP1R3B, PPP4C, PPP4R2, PPRC1, PRDM4, PRDX2, PRDX4, PRDX5, PREB, PRELID1, PRELP, PRKAR2A, PRKCI, PRKD3, PRKDC, PRMT1, PROCA1, PRP4K, PRPF38A, PRPF38B, PRPF40A, PRPF6, PRPF8, PRRC1, PRRG1, PRRT1, PRRT2, PRTG, PSENEN, PSMA1, PSMA3, PSMA5, PSMA6, PSMA7, PSMB10, PSMB2, PSMB3, PSMB4, PSMB5, PSMB6, PSMC1, PSMC2, PSMC3, PSMD1, PSMD13, PSMD8, PSME1, PSME4, PSMG3, PSMG4, PSTPIP1, PSTPIP2, PTDSS2, PTGER2, PTGES, PTGS2, PTK2, PTPMT1, PTPN11, PTPN13, PTPN2, PTPN22, PTPN4, PTPN6, PTPRK, PTRH1, PTS, PTX3, PUM1, PUM2, PURG, PYCARD, PYGO1, QDPR, QNG1, QPCT, QPCTL, RAB11FIP1, RAB11FIP2, RAB1B, RAB24, RAB27A, RAB36, RAB3A, RAB3D, RAB3GAP1, RAB3GAP2, RAB4B, RAB5B, RAB5IF, RABAC1, RABGAP1, RABGGTA, RAC2, RACK1, RAD23B, RAD50, RAD9A, RALGAPA2, RALGAPB, RALY, RAMP1, RAMP3, RANBP2, RANGRF, RAPGEF2, RAPGEF6, RARRES1, RASL11A, RASSF1, RBAK, RBBP6, RBL2, RBM12B, RBM15, RBM25, RBM27, RBM39, RBM41, RBM47, RBM5, RBM6, RBM8A, RBP7, RBX1, RC3H1, RC3H2, RCE1, REEP2, RELB, REPS1, RERG, REST, REV1, REX1BD, REXO1, RFC1, RFC2, RFX3, RFX7, RGP1, RGPD3, RGS10, RGS2, RGS6, RHCE, RHOG, RHOH, RIBC1, RIF1, RILP, RIMKLA, RIMOC1, RIN1, RIPK3, RLBP1, RLIM, RMND5A, RMND5B, RNASE2, RNASE3, RNASEK, RNASET2, RNF103, RNF112, RNF113A, RNF13, RNF130, RNF144B, RNF149, RNF166, RNF167, RNF168, RNF169, RNF181, RNF20, RNF25, RNF4, RNF43, RNF7, RNMT, ROCK1, ROCK2, ROGDI, ROMO1, ROR1, RPL10A, RPL15, RPL23, RPL24, RPL26L1, RPL27A, RPL28, RPL3, RPL30, RPL32, RPL35, RPL36, RPL36AL, RPL39, RPL8, RPLP2, RPN1, RPP21, RPRD2, RPS19, RPS21, RPS27L, RPS3, RPS6KA3, RPS6KB2, RPS6KC1, RPS7, RPUSD3, RRP12, RRP15, RRP1B, RRP8, RSF1, RSPH1, RSPRY1, RSRC2, RTEL1, RTF1, RTP1, RUNX2, RYR1, RYR3, S100A11, S100A6, S100A8, S100B, SAFB, SALL3, SAP130, SAP30L, SAR1B, SARDH, SART3, SASH1, SASH3, SASS6, SAT1, SAT2, SBF2, SBNO1, SCAND1, SCAPER, SCN1B, SCNM1, SCNN1A, SCO2, SCPEP1, SCRG1, SDC3, SDF2L1, SDHAF1, SDHB, SDSL, SEC13, SEC16A, SEC23A, SEC23IP, SEC24A, SEC24B, SEC31A, SEC61A2, SEC61B, SEC63, SECISBP2L, SELENOH, SELENOT, SELENOW, SEPTIN4, SERF1A, SERF2, SERGEF, SERPINA1, SERPINB1, SERPINB9, SERPINE1, SETBP1, SETD2, SETD7, SETDB1, SETX, SF3A1, SF3A2, SF3B1, SF3B2, SF3B5, SGMS2, SGSM2, SH2D2A, SH3BGRL3, SH3BP5, SH3GLB2, SHBG, SHD, SHLD1, SHPRH, SHROOM1, SIGLEC9, SIN3A, SINHCAF, SIRPB2, SIRT1, SIRT3, SIVA1, SKI, SKIC3, SKIC8, SKIL, SKP1, SLA, SLAIN1, SLAIN2, SLAMF8, SLC10A3, SLC11A1, SLC16A10, SLC19A2, SLC22A15, SLC25A11, SLC25A17, SLC25A19, SLC25A39, SLC25A5, SLC27A5, SLC30A6, SLC31A2, SLC35D1, SLC37A3, SLC38A6, SLC39A14, SLC39A8, SLC41A1, SLC48A1, SLC4A1AP, SLC4A3, SLC4A5, SLC66A1, SLC67A2, SLC9A6, SLK, SLTM, SMAD9, SMARCA1, SMARCA5, SMARCC1, SMARCD1, SMC1A, SMC3, SMC6, SMCHD1, SMG1, SMG7, SMIM10L2A, SMIM10L2B, SMIM29, SMUG1, SNRNP200, SNRNP70, SNRPA1, SNRPB, SNRPC, SNRPD2, SNRPG, SNX11, SNX17, SNX19, SNX29, SOAT1, SOBP, SOCS3, SOCS4, SOCS5, SOCS7, SOD2, SON, SOS1, SOX8, SOX9, SP1, SP3, SPAG7, SPAG9, SPATA4, SPCS1, SPEN, SPINT1, SPOPL, SPP1, SPPL2B, SPRY1, SPRYD4, SPSB1, SPSB4, SPTBN1, SRA1, SRBD1, SRCAP, SRGN, SRL, SRM, SRPRB, SS18, SSB, SSBP1, SSNA1, SSR2, SSR4, SSRP1, STAB1, STAG1, STK16, STK35, STOML1, STOX2, STRADA, STT3A, STT3B, STUB1, STX16, STX8, STXBP2, SUCLG1, SULT1C4, SUPT4H1, SUPT6H, SURF6, SUZ12, SVOPL, SYCP2L, SYNGR2, SYT5, TACC2, TACO1, TACSTD2, TAF1, TAF10, TAF1A, TAF1L, TAF2, TAF3, TAF4, TAF5, TAF5L, TAGLN3, TALDO1, TAOK1, TARBP2, TARDBP, TARS1, TASP1, TBC1D10A, TBC1D5, TBCA, TBCB, TBCEL, TBL2, TBPL1, TBX6, TCERG1, TCF20, TCIM, TEAD1, TEC, TESMIN, TET2, TET3, TEX264, TFAP2C, TGFBI, TGFBR2, TGFBRAP1, TGIF2, TGM1, TGM2, TGS1, THBD, THBS1, THOC2, THOC7, THRA, THRAP3, THTPA, THUMPD1, TIMM10, TIMM17B, TIMM22, TIMM8B, TIMM9, TIMP1, TIPE2, TIPE3, TLCD4, TLK1, TLR2, TMED3, TMEM100, TMEM101, TMEM106A, TMEM11, TMEM121, TMEM126B, TMEM131, TMEM134, TMEM141, TMEM14B, TMEM14C, TMEM150C, TMEM160, TMEM179B, TMEM200A, TMEM205, TMEM208, TMEM219, TMEM223, TMEM232, TMEM42, TMEM54, TMEM9, TMEM97, TMEM9B, TMF1, TMSB10, TNFAIP2, TNFAIP3, TNFAIP8, TNFRSF11A, TNFRSF12A, TNFRSF1B, TNFRSF6B, TNFRSF8, TNFRSF9, TNFSF12, TNFSF13, TNFSF14, TNKS2, TNN, TNPO3, TNRC6B, TNRC6C, TOMM22, TOMM40L, TOMM5, TOMM6, TOP1, TOPBP1, TOR1AIP2, TOR2A, TP53BP1, TP53BP2, TPD52L2, TPI1, TPM3, TPM4, TPR, TRAF4, TRAPPC1, TRAPPC2L, TRAPPC3, TRAPPC4, TRAPPC5, TRAPPC6A, TREM2, TREML2, TRIAP1, TRIM33, TRIM39, TRIM41, TRIM56, TRIP11, TRIP12, TRMT1, TRMT112, TRNAU1AP, TRPM7, TRPS1, TRPT1, TRRAP, TRUB1, TSC22D3, TSLIG1, TSLIG3B, TSLIG3C, TSPAN13, TSPAN17, TSPAN4, TSPO, TSPYL4, TTBK2, TTC16, TTC29, TTC31, TTC5, TTC9C, TTF1, TTYH1, TUBA1B, TUBA1C, TUBG2, TUBGCP4, TULP3, TUSC2, TUT1, TUT4, TWF2, TXLNG, TXNDC15, TXNDC17, TXNL4A, TYMP, TYROBP, TZMP1, UAP1, UBA2, UBAP2L, UBD, UBE2E1, UBE2F, UBE2H, UBE2J2, UBE4A, UBE4B, UBL5, UBN1, UBN2, UBP1, UBQLN2, UBR1, UBR2, UBR3, UBR5, UBXN4, UBXN7, UCHL3, UCHL5, UCKL1, UCP2, UFD1, UPF2, UPF3B, UQCC4, UQCR10, UQCR11, UQCRC1, UQCRH, UQCRQ, URB2, URM1, UROD, USH2A, USP1, USP16, USP24, USP25, USP28, USP30, USP32, USP34, USP47, USP48, USP7, USP9X, UTP14A, UTP20, UTRN, UXT, VAMP2, VAMP5, VAMP8, VANGL2, VAV3, VCPIP1, VDR, VEGFB, VENTX, VIRMA, VIT, VKORC1, VPS13B, VPS13D, VPS28, VPS29, VPS37D, VPS54, VWA1, WAS, WBP1, WBP2, WDFY1, WDFY3, WDR25, WDR26, WDR3, WDR33, WDR35, WDR36, WDR43, WDR48, WDR75, WDR93, WFS1, WIPF2, WNK1, WNK3, WRN, WSCD1, WWP1, XPC, XPO7, XRCC6, XTBD1, YES1, YIF1A, YLPM1, YOD1, YPEL3, YPEL5, YRDC, YTHDC1, YTHDF3, ZBED3, ZBTB10, ZBTB2, ZBTB24, ZBTB33, ZBTB39, ZBTB4, ZBTB40, ZBTB41, ZBTB44, ZBTB8B, ZC3H12A, ZC3H12C, ZC3H13, ZC3H7A, ZC3H8, ZCCHC2, ZCWPW1, ZDHHC24, ZFAND2A, ZFP62, ZFP91, ZFTRAF1, ZFYVE19, ZFYVE9, ZGLP1, ZGPAT, ZHX1, ZHX3, ZKSCAN1, ZKSCAN2, ZMAT5, ZMIZ1, ZMYM3, ZMYM4, ZMYND11, ZMYND15, ZNF12, ZNF133, ZNF134, ZNF146, ZNF182, ZNF211, ZNF236, ZNF275, ZNF281, ZNF292, ZNF318, ZNF326, ZNF333, ZNF335, ZNF337, ZNF33A, ZNF354C, ZNF366, ZNF37A, ZNF391, ZNF397, ZNF407, ZNF41, ZNF416, ZNF462, ZNF496, ZNF507, ZNF510, ZNF511, ZNF512B, ZNF524, ZNF530, ZNF554, ZNF561, ZNF592, ZNF593, ZNF605, ZNF609, ZNF619, ZNF623, ZNF638, ZNF644, ZNF664, ZNF678, ZNF687, ZNF688, ZNF692, ZNF704, ZNF711, ZNF721, ZNF738, ZNF740, ZNF747, ZNF770, ZNF778, ZNF782, ZNF800, ZNF81, ZNF821, ZNF827, ZNF853, ZNF91, ZNHIT1, ZNHIT3, ZNHIT6, ZNRD2, ZNRF3, ZRANB1, ZRANB3, ZSCAN20, ZSCAN23, ZSCAN29, ZW10, ZXDB, ZYX

Column: 12967_2018_Article_1744.nxml--Ensembl_database_ID; 12967_2018_Article_1744.nxml--Gene_symbol
Caption: The risk score model was constructed as follows: Risk score = (− 0.8**2**)  Identities of PCGs and lncRNAs in the prognostic PCG-lncRNA signature and their univariable cox association with prognosis in the training groupEIF2AK3EPRSMTHFD2RNF212GALEGUCY2CLINC02015CTD-2140B24.6LINC00618AC068888.1CERNA1
Genes (6): EIF2AK3, EPRS1, GALE, GUCY2C, MTHFD2, RNF212
